Paper: PMC9846489
Gene lists read by software from the paper's tables and supplementary files (Rummagene). Names were converted to human gene symbols, whatever the organism studied; row order is not kept.

Column: Table_2.docx-0-Unnamed_0
Caption: regression analysis of DFS and OS on genes with most frequency mutant genes ( **Table S2**)  Univariate cox regression analysis of high population mutation frequency of somatic genes. (Mutation n>=5)  Click here for additional data file
Genes (11): CREBBP STK11 KRAS NRAS FLT3 NR3C1 KMT2D TP53 PTPN11 ABL1 NF1

Column: Table_1.docx-0-Unnamed_0
Caption: Univariate Cox regression analysis of DFS and OS on most frequency mutant genes ( **Table S1**)  Univariate cox regression analysis of high population mutation frequency of germline genes. (Mutation n>=5)  Click here for additional data file
Genes (14): DPYD MLH1 TP53 SERPINE1 CYP2C19 HIF1A ADAMTS13 KIT BTLA ATM TNFAIP3 F7 EP300 YARS2
